Source: Rummagene, which extracts columns of genes from supplementary tables. Genes are given as human symbols even where the study used another organism, and not in the table's order.

Genes (5): HK2 GPC3 SLC2A1 MYC LDHA
Column: 2560650.f1.docx-2-Antibody
Caption: Figure S1: the expression levels of GPC3 were determined by qRT-PCR (A) and western blot (B) analyses in HCC cell lines of HLF, SNU-354, SNU-368, SNU-739, and HLE. Table S1: clinicopathologic features of 50 liver cancer patients. Table S2: primers used in qRT-PCR analysis. Table S3: primary antibodies used in western blot and IHC analyses  Click here for additional data file

Paper: PMC6875211
